Paper: PMC13798973
Gene lists read by software from the paper's tables and supplementary files (Rummagene). Names were converted to human gene symbols, whatever the organism studied; row order is not kept.

Column: v1.xml-Table_3-PCGs
Genes (11): MT-ND4L, MT-ND2, MT-ATP6, MT-CO1, MT-ND6, MT-CO2, MT-ND1, MT-ND4, MT-CO3, MT-ATP8, MT-ND5
